Source: Rummagene, which extracts columns of genes from supplementary tables. Genes are given as human symbols even where the study used another organism, and not in the table's order.

Genes (17): C2, C3, C4A, C5, C6, C7, CD1A, CD4, FADD, FAS, FASLG, MLKL, RIPK1, RIPK3, SLC25A5, TLR3, TNF
Column: Table2.XLSX-Table_7-Table_7_PCR_of_NRGs
Caption: Click here for additional data file

Genes (9): FADD, FAS, FASLG, MLKL, RIPK1, RIPK3, TLR3, TNF, YES1
Column: Table2.XLSX-Table_7-Unnamed_1
Caption: Click here for additional data file

Paper: PMC10282546
